Paper: PMC13672616
Source: Rummagene, which extracts columns of genes from supplementary tables. Genes are given as human symbols even where the study used another organism, and not in the table's order.

Column: 335_2026_10279_MOESM1_ESM.xlsx-Planilha1-Unnamed_2
Genes (27): ANGEL2 ANKRD24 ANKRD34A ATP8A1 BFAR COMMD1 EBI3 ELOVL2 FBXL20 FRMPD1 G6PC3 GAB1 GFRA1 INSR MED1 MINDY3 MYL12A ORC2 PPEF1 RAB3GAP2 RBM42 SIPA1L3 SPG21 TCEA1 TCERG1 TMEM132E TRMT5
